Source: Rummagene, which extracts columns of genes from supplementary tables. Genes are given as human symbols even where the study used another organism, and not in the table's order.

Genes (10): AXIN2, BICRA, KLK15, MT1E, NRP1, PDCD1LG2, PLAGL2, SAMD5, SFRP4, SMAD4
Column: ijo-55-06-1194.nxml--mRNAs

Paper: PMC6831208
